Paper: PMC7847618
Gene lists read by software from the paper's tables and supplementary files (Rummagene). Names were converted to human gene symbols, whatever the organism studied; row order is not kept.

Column: ijmsv18p1240.nxml--Gene
Caption: to clinical variability and pattern of inheritance, Sillence classification has four OI types (types **1**)  A new OI nomenclature combined with causative genes (A) Phenotypes with mild to moderate severity, (B) Progressively deforming and perinatally lethal phenotypes (Van Dijk FS, Sillence DO, 2014) (AD: autosomal dominant; AR: autosomal recessive; XL: X-linked recessive)COL1A1COL1A2WNT1CRTAPPPIBSP7PLS3IFITM5BMP1FKBP10LEPRE1PLOD2SERPINF1SERPINH1TMEM38BCREB3L1
Genes (16): CRTAP, SP7, BMP1, COL1A1, SERPINF1, PPIB, PLS3, CREB3L1, SERPINH1, WNT1, P3H1, IFITM5, TMEM38B, FKBP10, PLOD2, COL1A2
